Paper: PMC10296022
Gene lists read by software from the paper's tables and supplementary files (Rummagene). Names were converted to human gene symbols, whatever the organism studied; row order is not kept.

Column: biomolecules-13-00978.pdf-0-Table_1_Cont
Genes (8): LOX, MTHFD2, NFIL3, NFKBIA, SLC19A2, TSC22D3, ZFP36, ZHX3
